Paper: PMC7131892 (part 204 of 222)
Gene lists read by software from the paper's tables and supplementary files (Rummagene). Names were converted to human gene symbols, whatever the organism studied; row order is not kept.

Column: NIHMS1554664-supplement-Sup_DataSet_6.xlsx-GO_Astro_AD-Unnamed_174
Genes (27): AP2M1, BHLHE41, BIN1, C2CD2L, C3, CCN2, CLEC4C, CNTFR, CX3CR1, CXCL10, DRD1, ERN1, F2RL3, FLT3, GHSR, IL18, LAMTOR4, LMTK2, MAP1A, NEXN, OVOL1, PDILT, PDXK, PLCB2, PTGFR, RALB, SLC3A2

Column: NIHMS1554664-supplement-Sup_DataSet_6.xlsx-GO_Astro_AD-Unnamed_175
Genes (26): ANK3, ARF4, ATF4, CASQ2, CDK9, CR1, CTNNB1, CXCL11, CYB561A3, DGKQ, DLC1, FTCD, GOLGA2, HOXC11, IHO1, INHBA, LHCGR, LRRK2, MYOG, NCSTN, PUF60, RASGRP1, ROR1, RTN2, SSPN, ZNF35

Column: NIHMS1554664-supplement-Sup_DataSet_6.xlsx-GO_Astro_AD-Unnamed_176
Genes (27): ABLIM3, AKR1D1, CMTR2, CRTAP, CYP1B1, DLG5, ELSPBP1, FAM107A, FDXR, HSPA2, KATNAL2, KLF4, LILRB3, LRP1, MCHR1, NFASC, NFE2, NR4A3, POU3F1, PPP1R36, SNCA, STAT3, TOMM7, TOP6BL, TPCN2, TRIM24, ZC3H7A

Column: NIHMS1554664-supplement-Sup_DataSet_6.xlsx-GO_Astro_AD-Unnamed_177
Genes (27): ACOT11, ACVR1C, AZU1, BATF3, CDKN2AIP, CH25H, CSRP3, DAB2IP, DDX54, DLC1, DRD5, F2RL3, FKBP1B, FOXA3, HNRNPA2B1, HTT, ITPR2, LAPTM5, MAPT, NRAS, PDGFC, POLR2A, PPP1R14D, PTPRO, SAA1, TOPAZ1, TUBA1A

Column: NIHMS1554664-supplement-Sup_DataSet_6.xlsx-GO_Astro_AD-Unnamed_178
Genes (27): ACVR1C, AKAP9, ATP1B2, BTRC, CCL28, CPNE1, CTCFL, DNER, HPSE2, INHBA, ITGAM, KCNIP2, KCNJ2, MIMS2, NCSTN, PLCE1, PLK3, PRKAA2, PSAP, SLC4A2, SNRPE, TDRD12, THBS1, TTBK1, TUBA1C, USP47, ZNF296

Column: NIHMS1554664-supplement-Sup_DataSet_6.xlsx-GO_Astro_AD-Unnamed_179
Genes (27): BCL2L1, CD34, CRHR1, DDX41, DMP1, EGFR, FPR2, HAAO, HSP90B1, HTRA3, INHA, LEMD3, NCKAP5L, NDNF, NEDD8, PFKFB2, PIGR, PMEPA1, PNPT1, RBP4, RELN, SMPD1, SVIP, TOX2, TRIM24, VAMP2, YWHAH

Column: NIHMS1554664-supplement-Sup_DataSet_6.xlsx-GO_Astro_AD-Unnamed_180
Genes (27): ARPP19, B2M, CDK2AP2, CHRNA10, DDX54, DNA2, EXO1, FGF2, HSP90B1, INHA, INSR, KCNJ5, KCNS1, LAMA2, NFAM1, PAK1, PDHA2, RBPJL, SAA1, SCGB2A1, SNRNP35, SOCS5, SPATA46, TLR1, TMEM79, UTRN, UVRAG

Column: NIHMS1554664-supplement-Sup_DataSet_6.xlsx-GO_Astro_AD-Unnamed_181
Genes (26): CENPS, CHST8, CLSTN1, CNOT1, CNOT6L, CYRIB, DRD2, DTX3L, HDAC2, ITPR2, KCNC1, NAXE, NRN1, OVOL1, PDZK1, PLCZ1, PRPF39, PTK2B, SLC25A33, SOX4, SREBF2, TEKT1, TICAM2, TNNI3, VEGFB, YWHAB

Column: NIHMS1554664-supplement-Sup_DataSet_6.xlsx-GO_Astro_AD-Unnamed_182
Genes (27): ADARB2, ADRA1A, AGO2, ARMC7, ATP1B2, BCL2, CCDC63, CCNE2, CUL4A, DHX36, DUSP18, HID1, KCNA5, LAMB2, MFSD8, MGAM, MTHFD2L, NF1, PC, PDIA3, PTGER2, RDH12, RREB1, SOX4, TAOK2, THY1, TRIM13

Column: NIHMS1554664-supplement-Sup_DataSet_6.xlsx-GO_Astro_AD-Unnamed_183
Genes (27): ADRA2A, APOE, BMP2, CCS, CD300A, CD34, CLEC5A, DYNLRB2, ERCC4, HES5, IL1B, KCNA5, MIMS2, NME6, NMNAT3, NPPB, PML, RAB12, RUNX2, SFN, SLC2A14, SORD, SOX9, SRSF10, TPM4, UBASH3B, WDR41

Column: NIHMS1554664-supplement-Sup_DataSet_6.xlsx-GO_Astro_AD-Unnamed_184
Genes (27): CDK5R1, CNTD1, CRACR2A, CYP11A1, EPO, HSPA2, IL18, IL1B, IQCF1, ITGB3, LPAR1, LRRFIP1, NRROS, PAX8, PMEPA1, PRKCA, PTPN9, RARG, ROR2, SELP, SF3B3, SRP68, TBX2, TICRR, TKT, TLR3, VDAC1

Column: NIHMS1554664-supplement-Sup_DataSet_6.xlsx-GO_Astro_AD-Unnamed_185
Genes (25): ADAM17, CAMTA1, CD34, CPTP, CST11, CTNNB1, CXCL13, DAGLB, DDX42, DLL1, DPP6, FGFBP3, HORMAD2, IHO1, MBTPS1, MED1, MIEF2, MOCS2, RAPH1, RGS14, SCGB2A1, SOX21, TOM1L1, TRAF2, TSHZ3

Column: NIHMS1554664-supplement-Sup_DataSet_6.xlsx-GO_Astro_AD-Unnamed_186
Genes (26): ACSL1, ACTN4, ADCYAP1, ARIH2, BCL2, CNOT1, CTR9, DCXR, ELOVL7, EPS15L1, FOXA2, HRC, IMPA2, IRF1, IRGM, MIOS, MTOR, NET1, NODAL, PCCA, POPDC2, THRA, TLR6, TOP3A, TOPAZ1, XIRP1

Column: NIHMS1554664-supplement-Sup_DataSet_6.xlsx-GO_Astro_AD-Unnamed_187
Genes (26): ACSL6, ALOX15B, BRI3, CACUL1, CCDC85B, CHMP4A, CRY2, EPO, FAM161A, GAL3ST3, GATA6, GNG13, IL1B, LEP, MMP14, OLIG2, OSBPL1A, PCSK2, PTEN, PTK2, RNF212, SMARCA4, SOX9, TDRD12, TRPM4, ZNF830

Column: NIHMS1554664-supplement-Sup_DataSet_6.xlsx-GO_Astro_AD-Unnamed_188
Genes (25): AKAP9, BRAF, CACNG6, CATSPER1, CDK1, CNTF, CST11, DIAPH1, FFAR1, GHSR, GRM1, LIMS1, LPL, MCMDC2, NLRP10, NPC1, PAX8, PGAM2, RNF6, SFN, SH3PXD2B, SSH3, TMEM74, TP53, TSEN15

Column: NIHMS1554664-supplement-Sup_DataSet_6.xlsx-GO_Astro_AD-Unnamed_189
Genes (25): ACBD7, ANAPC2, CSF1R, DCLK2, GNAI1, GNG11, H1-8, HGSNAT, HRC, ID1, LYN, MED1, NDFIP1, NR1D1, PARL, PDP2, PRM1, RANBP2, RBM20, RPTOR, SLC25A32, SOD1, TMIGD3, TNFRSF14, YWHAG

Column: NIHMS1554664-supplement-Sup_DataSet_6.xlsx-GO_Astro_AD-Unnamed_190
Genes (24): AGO3, APP, BNIP3, C19orf12, CARM1, CDH2, CRLF3, EXD1, FOSB, GNGT1, LIME1, MYOG, NCK1, PDP1, PLEKHF1, POR, PPP1R3B, RCC1, SLC34A1, SLC35D3, TNIK, ZFP36, ZNF804A, ZSCAN2

Column: NIHMS1554664-supplement-Sup_DataSet_6.xlsx-GO_Astro_AD-Unnamed_191
Genes (24): ALDH1A2, AP1G1, BDNF, C14orf39, DMTN, F2, FBP1, FOXA2, GRIN1, HCAR2, HIP1, IMMT, INHBA, ITPKB, KCNC3, KIF5B, PRKACB, RPS9, SARNP, SIX5, SRD5A3, THRA, TIAM1, UBXN2A

Column: NIHMS1554664-supplement-Sup_DataSet_6.xlsx-GO_Astro_AD-Unnamed_192
Genes (24): ABAT, ANPEP, CDK20, CDK5R1, DIAPH1, DLG4, GNAI1, GRB2, GREM2, GZF1, ITPR2, LBR, MAP6, MYOD1, NECTIN3, PPM1E, SCAF8, SIX1, TIPRL, TLN2, TNFRSF13C, VCP, YWHAH, ZFP42

Column: NIHMS1554664-supplement-Sup_DataSet_6.xlsx-GO_Astro_AD-Unnamed_193
Genes (24): ADORA2A, ARIH2, CALR, DBH, DGKQ, DHTKD1, DNAI2, F2, FGF18, FOXA1, GAS6, GNB2, ITGA5, PAX1, PGM2L1, PRCC, PTPN2, RAP1B, SELENOS, SGCE, SPATA31E1, SUPT4H1, TESMIN, VPS39

Column: NIHMS1554664-supplement-Sup_DataSet_6.xlsx-GO_Astro_AD-Unnamed_194
Genes (24): ACBD4, ALOX15, CDH4, CFL1, FOLR2, GHRL, GNAZ, HORMAD1, KCNJ2, KLF2, LBP, LIF, MAP3K11, NKX2-2, NMUR2, NQO1, PER2, PLD6, PPP2R2D, PRKD1, RBMXL1, RILP, SNCA, TSSK6

Column: NIHMS1554664-supplement-Sup_DataSet_6.xlsx-GO_Astro_AD-Unnamed_195
Genes (24): ADGRB1, ANKLE2, CBR4, CHST15, CPEB1, DTL, F2, HACD1, IL23R, INHA, KCNC1, LDLR, NRG1, PDE6A, PRKAA1, PRM3, RPL38, SAA1, SEPTIN1, SMARCA4, STING1, TCF15, VGF, WDR81

Column: NIHMS1554664-supplement-Sup_DataSet_6.xlsx-GO_Astro_AD-Unnamed_196
Genes (24): ACBD3, ALDH1A2, ATP1B2, BRAF, DNAH12, GBA1, GPR12, IMMP2L, INPP5K, INTS7, IST1, LMBRD1, MAX, MC3R, MCMDC2, MEIOC, PAPOLB, PCBD1, PEAK1, PPIP5K2, RFX6, RNF6, SAFB2, VCAM1

Column: NIHMS1554664-supplement-Sup_DataSet_6.xlsx-GO_Astro_AD-Unnamed_197
Genes (24): AKAP9, ASS1, CALR, CAV3, CKAP5, CSPG4, CYB5A, CYP39A1, DLG4, EDN3, FOXA1, INTS3, KCNA5, KIF26B, MAPK15, NCF1, NR1D1, PLA2G4F, PPIL3, PRKN, PRSS57, PTPN11, SCO1, UBE2L3

Column: NIHMS1554664-supplement-Sup_DataSet_6.xlsx-GO_Astro_AD-Unnamed_198
Genes (24): CCDC62, CDK11B, CTDSP1, DPP6, EPHB2, GNAI1, GPR3, IRF3, IRS2, KCNA5, KCNK15, NDN, NDUFA13, NNMT, PCSK9, PPP1R27, PPP1R9A, PTCH1, RNF151, RPL4, SLC41A1, STAR, TIPE2, TTLL11

Column: NIHMS1554664-supplement-Sup_DataSet_6.xlsx-GO_Astro_AD-Unnamed_199
Genes (23): ACE, ACSM1, BAIAP2, BCR, CACNG6, CNOT9, CSRP2, DGCR8, ERLIN2, IHH, LATS1, LCK, MEIOC, MYRF, PTPN22, RTN4RL1, SIX1, SLIT3, SPNS1, TDRKH, TNFRSF4, TRPC4, TRPM4

Column: NIHMS1554664-supplement-Sup_DataSet_6.xlsx-GO_Astro_AD-Unnamed_200
Genes (24): ACSF2, BCL11B, CALM3, CTDSPL, FPR1, GJA9, HSD17B3, LILRB2, LRRK2, MAPT, MYOD1, OPRL1, PP2D1, RAD51B, SSTR2, STH, TGFBR2, THBS2, TPT1, TUBB6, VLDLR, WT1, YES1, YWHAQ

Column: NIHMS1554664-supplement-Sup_DataSet_6.xlsx-GO_Astro_AD-Unnamed_201
Genes (23): ANO1, APLNR, COQ4, FBLN2, FOXA1, GAA, HBA2, IDI2, IL1B, IL1RAP, MRNIP, PDE6B, PLK2, PPP1R2, PRG2, PRKN, RARA, RHOG, SMARCA4, SPEM1, TCP11L1, TEX19, TRAF3

Column: NIHMS1554664-supplement-Sup_DataSet_6.xlsx-GO_Astro_AD-Unnamed_202
Genes (23): AGRN, ATF4, ATP13A3, C3AR1, COQ7, DBF4B, EGFR, INPP5E, MAPT, MYO18A, NOXA1, PGP, PLCB1, PRKAG1, RMDN1, RPLP2, SAFB2, SELENOS, SERPINI1, STARD3, TBC1D5, THRA, UBQLN1

Column: NIHMS1554664-supplement-Sup_DataSet_6.xlsx-GO_Astro_AD-Unnamed_203
Genes (23): ADIG, AZU1, BSPH1, CD63, CDK5R1, CTLA4, FOXP2, FSHB, GNG3, GPD1, KCNC3, LRRK2, MCPH1, MYO1C, NR0B2, PLEC, PTP4A3, SLIT1, SWAP70, TKFC, TRPM4, WBP2NL, WNK4

Column: NIHMS1554664-supplement-Sup_DataSet_6.xlsx-GO_Astro_AD-Unnamed_204
Genes (23): AKR1C3, AURKB, BECN1, CALR, DDIT4, DUSP8, FEZF1, GNB2, ICOS, LACRT, MBP, NR0B2, PAK4, PLCH2, PPARG, RAMP2, REC114, SELL, SHTN1, TAL1, TDRKH, TERF1, TRPM1

Column: NIHMS1554664-supplement-Sup_DataSet_6.xlsx-GO_Astro_AD-Unnamed_205
Genes (23): ASS1, CDCA2, CLEC9A, EDN2, FZD2, GNAT2, HOXD13, HPSE, IL23R, KCNH3, LIMK2, MMADHC, NOXO1, PIWIL3, PLCB3, RAF1, RAMP1, RCC2, SEMA4D, SERPINA5, TRIM5, UHRF2, ZC3H12A

Column: NIHMS1554664-supplement-Sup_DataSet_6.xlsx-GO_Astro_AD-Unnamed_206
Genes (23): AGT, CCDC62, CCDC66, CDKN2B, COL25A1, DCUN1D3, HRH4, HSD17B7, HSF1, ITGB4, MAGI2, MYOD1, NPM1, PDHB, PEA15, PIN1, PLXNB1, PMCH, RAN, SLC30A10, SLCO4C1, TM7SF2, UBL5

Column: NIHMS1554664-supplement-Sup_DataSet_6.xlsx-GO_Astro_AD-Unnamed_207
Genes (23): ADGRB1, AKAP9, APLNR, CDKN2A, CIMAP1D, DLG4, DUSP29, E2F8, IL15, KICS2, LATS1, NANOS1, PER2, PRELP, PRKAA1, PTS, RAD51D, RNASEL, SPATA32, STAT3, TCAF1, TRPV1, VANGL2

Column: NIHMS1554664-supplement-Sup_DataSet_6.xlsx-GO_Astro_AD-Unnamed_208
Genes (23): ADORA2A, AHCYL1, BCO2, BMPR2, C5AR2, CAB39, CCIN, CEP290, EDIL3, FES, FIGN, FLOT2, IPMK, LIPI, MAPKAPK2, MRTFA, NOTCH1, NRL, PSMD13, SERPINF1, SLC34A1, SNAP25, TMEM9B

Column: NIHMS1554664-supplement-Sup_DataSet_6.xlsx-GO_Astro_AD-Unnamed_209
Genes (23): BMAL1, CASP3, DOCK4, FOXJ1, LANCL2, LMLN, MAT2A, MTOR, MYBL1, NACC2, PPTC7, QDPR, RARA, RNF152, SCN2A, SIPA1, SKA2, SNAP25, TGFA, TMEM165, TPK1, UNC13B, ZPBP2

Column: NIHMS1554664-supplement-Sup_DataSet_6.xlsx-GO_Astro_AD-Unnamed_210
Genes (23): AKR1C2, ATP1A4, CSRP3, EGFLAM, FANCA, FZD5, GAL3ST4, HSD17B4, HTT, KLF16, KLHL32, NDUFS3, NOS1AP, NR0B2, P4HB, PDGFRA, PGM2, SCAMP5, SCN7A, SLC38A9, SLC8A1, TCF7L2, WBP2

Column: NIHMS1554664-supplement-Sup_DataSet_6.xlsx-GO_Astro_AD-Unnamed_211
Genes (23): ATP1B2, ATP6V0C, BIN1, BMAL1, CATSPERB, CNOT12, CPNE1, DACT2, FANCM, FASN, GBA1, HBA1, INAVA, INPP1, MYH6, NANOS3, OGDHL, P2RX4, PPARG, RP1L1, SREBF2, SSBP4, TSHB

Column: NIHMS1554664-supplement-Sup_DataSet_6.xlsx-GO_Astro_AD-Unnamed_212
Genes (22): ABCA13, ATM, CD36, CDK7, COL13A1, DCXR, DNAH2, EFCAB7, FOCAD, GNAT2, GPX3, JUND, KLK8, NANOS2, NGF, PLXNA4, PROK2, PTH, RAN, RELL2, SLC31A2, STYX

Column: NIHMS1554664-supplement-Sup_DataSet_6.xlsx-GO_Astro_AD-Unnamed_213
Genes (23): BTD, CALM1, CATSPER4, CD180, CDK11B, CHEK1, DLC1, ELANE, GGPS1, GRP, H2AX, IL6ST, INPP5K, KNTC1, LACRT, LEPROT, MME, NEK10, NR1H2, PARP2, RIPK1, VDAC1, ZNRF2

Column: NIHMS1554664-supplement-Sup_DataSet_6.xlsx-GO_Astro_AD-Unnamed_214
Genes (23): AGT, ANG, BMP6, CSNK2A3, ENPP1, FAM110C, IRAK2, LRP4, LRRK2, LTO1, NDUFS3, PDLIM7, PPP1R14C, RARA, RET, SERPINF1, SLC23A1, SLC26A11, SLCO1B1, SLX4, TGFBR2, TNNI3, TRPC6

Column: NIHMS1554664-supplement-Sup_DataSet_6.xlsx-GO_Astro_AD-Unnamed_215
Genes (22): ANXA6, APC, CLOCK, DYNLT2, EGLN1, ELOVL6, FXYD6, GDPD1, HMSD, HUS1B, KCNA5, KLRK1, METTL3, PIWIL2, PTPN22, RYR2, SPNS3, STYXL2, TAOK2, THAP1, UCN, WBP2

Column: NIHMS1554664-supplement-Sup_DataSet_6.xlsx-GO_Astro_AD-Unnamed_216
Genes (22): ANXA1, ANXA2, BMAL1, CNN1, DNAH14, FXYD2, GJA10, GPR55, HMGA2, IGF2R, LPA, MAPK7, MEIG1, NUS1, ORM2, PFKFB3, PHACTR4, PLIN5, PRKCD, RFX1, ROCK2, SYCP2

Column: NIHMS1554664-supplement-Sup_DataSet_6.xlsx-GO_Astro_AD-Unnamed_217
Genes (22): ACSS1, B4GALNT2, CC2D1A, CMPK2, DHFR, ECI2, GPHN, HNF1A, HRC, HTR2B, ITGA7, KIF18B, MBD2, MST1R, ORM1, PDCD4, PPP1CB, SPNS2, STYX, SVIL, THBS1, XRCC2

Column: NIHMS1554664-supplement-Sup_DataSet_6.xlsx-GO_Astro_AD-Unnamed_218
Genes (22): ACVR1B, ADGRG1, AP2A2, CDC123, CDC73, CDK7, COX17, CYP4F11, DHRS4, DUSP7, GPX1, IGF2, ISCU, KATNA1, MIF, NRAP, PIWIL2, PPARG, PPM1N, SYCP1, TBX3, TRPM4

Column: NIHMS1554664-supplement-Sup_DataSet_6.xlsx-GO_Astro_AD-Unnamed_219
Genes (22): ACOT12, CGA, DAPK3, EDNRB, EIF6, FBXO4, GSTM2, HCN4, INS, ITGA1, KCNMB4, KIF24, LDLRAP1, MYBBP1A, RAD54B, ROCK2, RPL12, TLR3, TNNT3, TUT4, UBE2J1, VPS33B

Column: NIHMS1554664-supplement-Sup_DataSet_6.xlsx-GO_Astro_AD-Unnamed_220
Genes (22): ANG, AP3M1, APOA2, CLEC5A, CLOCK, CXCL9, EME2, FABP9, HBB, IREB2, KCNK1, MAPT, MPZL1, MYCN, PDP2, PPME1, RDH5, SYK, TMIGD2, TNNI2, UHMK1, WBP2

Column: NIHMS1554664-supplement-Sup_DataSet_6.xlsx-GO_Astro_AD-Unnamed_221
Genes (22): BMAL1, CHRND, CIB2, DOC2B, ELFN1, GATA5, HAVCR2, INS, JMY, METTL21C, NAA80, NADSYN1, NUP62, PUM1, RAB11FIP5, RPL10A, SERPINF2, SHTN1, SPPL2C, STOX1, SYNJ1, YTHDF2

Column: NIHMS1554664-supplement-Sup_DataSet_6.xlsx-GO_Astro_AD-Unnamed_222
Genes (20): ABCG1, AGO4, ATP6V0A2, BCO1, CD300A, CD36, DNAH17, DPF2, HHEX, HIP1R, HS3ST5, IL6, MYCBP, PPP1R3E, REM2, RET, SLC22A13, SYCP1, TGM2, VMA22

Column: NIHMS1554664-supplement-Sup_DataSet_6.xlsx-GO_Astro_AD-Unnamed_223
Genes (20): AGT, BUB3, DCAKD, GSC, HP, IL7R, KCNH5, KIF19, LACRT, LAYN, LSS, NAB2, NR1H2, PDXP, SCN2A, SLC31A2, SPATA31D1, SPIRE2, TMEM179B, TUT4

Column: NIHMS1554664-supplement-Sup_DataSet_6.xlsx-GO_Astro_AD-Unnamed_224
Genes (19): ANKFY1, ARL2, BTG3, CLOCK, COQ2, EFNA1, GCH1, GLUL, IGF2, MBD2, MED4, PDPK1, PGAM5, RDH13, SCN7A, SLC31A1, SVIL, SYCE1L, ZGLP1

Column: NIHMS1554664-supplement-Sup_DataSet_6.xlsx-GO_Astro_AD-Unnamed_225
Genes (18): ACSM6, ATP6V0C, ATP6V1G1, BHLHE40, CD300A, EDNRB, EME1, FANCG, FDPS, GABBR2, IL6, MINK1, MYO5A, P2RX4, PER2, PPP1CB, PTAFR, WEE2

Column: NIHMS1554664-supplement-Sup_DataSet_6.xlsx-GO_Astro_AD-Unnamed_226
Genes (18): BLK, DNAH10, ETV5, IL6, INPP5K, MAP4K2, MDM2, MEIS2, MYC, PTH1R, RAC3, RIPK1, RNF212B, RPS29, RRAGA, SLC19A1, STAC2, TPCN1

Column: NIHMS1554664-supplement-Sup_DataSet_6.xlsx-GO_Astro_AD-Unnamed_227
Genes (18): ACSF3, CACNA1A, CCL21, CYP3A4, DLG4, GRHL1, IL10, IL1RN, ITGA1, KIF13B, LIMS1, MED4, PLA2G4E, RAD21L1, ROR2, SYCE3, TLR2, WHAMM

Column: NIHMS1554664-supplement-Sup_DataSet_6.xlsx-GO_Astro_AD-Unnamed_228
Genes (17): AFAP1L2, APP, ARRB1, BUB1B, CATSPERZ, CIB2, CYP11B1, HCRTR2, INSL3, KLF4, LAMTOR4, MYCN, NIBAN2, NMUR2, SEMA3E, TSPAN4, TYMS

Column: NIHMS1554664-supplement-Sup_DataSet_6.xlsx-GO_Astro_AD-Unnamed_229
Genes (18): AKT1, BTBD18, CDC25C, CLN3, DAB2IP, EFNA1, IL10, NAPEPLD, NR5A1, PI4KA, RAX, SDCBP, SHMT1, SOCS6, TOGARAM1, TRPC6, UTP14C, WASF3

Column: NIHMS1554664-supplement-Sup_DataSet_6.xlsx-GO_Astro_AD-Unnamed_230
Genes (18): ADRB2, CALR3, CAPN10, CCN3, CHRM3, CLOCK, CNOT11, FDXR, FXYD2, HAS2, ITGB3, KLF4, LITAF, MTHFR, NR5A1, PRC1, RAD21L1, SLC37A4

Column: NIHMS1554664-supplement-Sup_DataSet_6.xlsx-GO_Astro_AD-Unnamed_231
Genes (16): ARRB1, BLOC1S2, CACNG8, CCAR2, DCTN1, ETS1, ITGA11, MYBPH, NR5A1, PIM1, PLCD3, PTK2, RMDN3, SOCS5, TALDO1, TERB1

Column: NIHMS1554664-supplement-Sup_DataSet_6.xlsx-GO_Astro_AD-Unnamed_232
Genes (16): ABCG5, AZIN2, DONSON, FDX1, HNF1A, IFNB1, LRP5, MAP3K2, PARP10, PIM1, PLCE1, PTTG2, ROCK2, TLR2, TMEM63A, TTLL13

Column: NIHMS1554664-supplement-Sup_DataSet_6.xlsx-GO_Astro_AD-Unnamed_233
Genes (15): ANXA7, BORCS6, CDK1, CENPS-CORT, CTTNBP2NL, DHFR2, DUOX1, EMILIN1, IL6ST, MGARP, NAE1, PRKAA2, PTEN, TBX3, TTLL3

Column: NIHMS1554664-supplement-Sup_DataSet_6.xlsx-GO_Astro_AD-Unnamed_234
Genes (15): CHRNA1, CYP19A1, DHRS3, EML6, ITGAV, KCNA10, LMO2, MRNIP, MYO6, PIPOX, PRNP, SPX, UTP14C, YAP1, ZNF16

Column: NIHMS1554664-supplement-Sup_DataSet_6.xlsx-GO_Astro_AD-Unnamed_235
Genes (15): ANXA6, ATP1B1, CYP1B1, DHTKD1, EHF, FDX1, ITGAV, KIF4B, MALT1, MEI4, MYBPC3, PLA2G1B, SLC40A1, WNT4, ZNF385A

Column: NIHMS1554664-supplement-Sup_DataSet_6.xlsx-GO_Astro_AD-Unnamed_236
Genes (15): APH1B, AZU1, CASP1, CCNF, CYP2J2, FGF2, FPR2, GFI1, HAUS5, IGF2R, PAQR5, PRKAG1, RAB1A, TFCP2, XCL1

Column: NIHMS1554664-supplement-Sup_DataSet_6.xlsx-GO_Astro_AD-Unnamed_237
Genes (15): ADCY3, CAMK2N1, CASQ1, CYP2A6, DHX9, DPP4, DSC2, FPR1, HCN4, IDH2, PAQR5, RAP1GDS1, RASGRP1, RBP4, SGPP2

Column: NIHMS1554664-supplement-Sup_DataSet_6.xlsx-GO_Astro_AD-Unnamed_238
Genes (14): ADCY3, ALK, BMPR1B, BRINP3, CYP1B1, ENPEP, NKX2-8, OAZ3, P2RX4, PMVK, PSAP, SAA1, SHMT2, TRPC3

Column: NIHMS1554664-supplement-Sup_DataSet_6.xlsx-GO_Astro_AD-Unnamed_239
Genes (15): ACSM2A, ACTR2, CDK5R2, CXCL9, HADH, HEY2, ITGB7, KCNH1, NKX2-1, PEA15, PEAK1, PLB1, SLC29A3, TUBB3, USP8

Column: NIHMS1554664-supplement-Sup_DataSet_6.xlsx-GO_Astro_AD-Unnamed_240
Genes (15): ABRAXAS1, ACOT1, ACTL6A, CFAP206, GLMP, GPER1, HCN3, HNRNPD, IGF1R, NET1, PPP3CA, PRNP, RAB11FIP5, SLC39A8, USP8

Column: NIHMS1554664-supplement-Sup_DataSet_6.xlsx-GO_Astro_AD-Unnamed_241
Genes (14): ABCA1, ARF1, C1QTNF1, HCN4, ITGAX, KCNMB4, MALT1, PLCZ1, RNLS, RYBP, SCARB2, SLCO1C1, TBR1, TECPR1

Column: NIHMS1554664-supplement-Sup_DataSet_6.xlsx-GO_Astro_AD-Unnamed_242
Genes (14): ALDH1A1, APBB2, AZU1, CNIH3, DGAT1, HNRNPD, IL20RB, MDM2, METTL21C, PDX1, RAB12, SKAP1, SKIL, SLC39A5

Column: NIHMS1554664-supplement-Sup_DataSet_6.xlsx-GO_Astro_AD-Unnamed_243
Genes (13): AGT, CASP6, CDK9, CLTC, CYP4F2, DENND6A, HPGD, INPPL1, NPFF, OSR1, RASGRP1, SLC48A1, SSTR1

Column: NIHMS1554664-supplement-Sup_DataSet_6.xlsx-GO_Astro_AD-Unnamed_244
Genes (14): CALM2, CASP3, ESR2, GNAL, KCNK1, KLF4, MOS, PPARA, PPP3CA, RDH12, SART1, SERPINA12, SLC35F6, TMBIM6

Column: NIHMS1554664-supplement-Sup_DataSet_6.xlsx-GO_Astro_AD-Unnamed_245
Genes (14): CACNA1A, CHMP4C, CPNE1, DUOXA1, EDNRB, ENTPD5, LIPC, LPAR6, MAP3K11, METTL21C, MYC, NTRK3, SCN1A, YES1

Column: NIHMS1554664-supplement-Sup_DataSet_6.xlsx-GO_Astro_AD-Unnamed_246
Genes (14): DMRT1, DUOXA2, ENO4, GATA4, METTL21C, PAWR, PCBD1, RAD21, SAA1, SLC6A3, SSTR1, STAC, TGFB1I1, VPS16

Column: NIHMS1554664-supplement-Sup_DataSet_6.xlsx-GO_Astro_AD-Unnamed_247
Genes (14): ADCYAP1, ARL6IP5, CACNG8, CD28, DUOX2, ESR2, GPER1, GPR65, IL10, MOGAT2, TFAP2A, THEM5, UBA52, ZNF622

Column: NIHMS1554664-supplement-Sup_DataSet_6.xlsx-GO_Astro_AD-Unnamed_248
Genes (14): BIN1, CSPG4, CYP11A1, CYP1A1, HSPG2, IRF4, NPC1, PLD4, PLEKHM1, RCC2, SLC24A4, TP53INP1, TPK1, TRPC1

Column: NIHMS1554664-supplement-Sup_DataSet_6.xlsx-GO_Astro_AD-Unnamed_249
Genes (14): ACAA2, ACSL5, ARRB2, BCL10, CALR, CDK9, CYP1A1, GCM1, NFAM1, PML, SNCA, TGFB1I1, TLR6, TMEM67

Column: NIHMS1554664-supplement-Sup_DataSet_6.xlsx-GO_Astro_AD-Unnamed_250
Genes (14): AKT1, CAMK2D, FZD4, HEPACAM, KCNA10, KLF4, MVD, NCOR1, NOL3, PCSK6, PTPN11, SHPK, TLR9, YAP1

Column: NIHMS1554664-supplement-Sup_DataSet_6.xlsx-GO_Astro_AD-Unnamed_251
Genes (14): ADCYAP1, ANK2, CARM1, CCN3, CHRNA7, DACT1, EGR3, FURIN, GPD1, ITGA10, OGDHL, PDPK1, POU2F3, RDH14

Column: NIHMS1554664-supplement-Sup_DataSet_6.xlsx-GO_Astro_AD-Unnamed_252
Genes (13): ABCG5, ACER1, ADCYAP1, ADIPOQ, AFG3L2, ATP1B1, CUL5, MAP3K19, NPC1, PIK3R1, RPE, RXRG, SMAD6

Column: NIHMS1554664-supplement-Sup_DataSet_6.xlsx-GO_Astro_AD-Unnamed_253
Genes (14): AP5B1, APBB1, ARRB2, BDNF, CARF, CRHBP, ELOVL2, KCNH1, NR1I3, PLCE1, SLC39A6, SMAD4, SOAT2, TIGIT

Column: NIHMS1554664-supplement-Sup_DataSet_6.xlsx-GO_Astro_AD-Unnamed_254
Genes (14): ABL2, ADCYAP1, ARHGDIA, BORCS8, CACNA1A, CDK5R1, CLDN7, CNIH3, CYP7A1, MSTN, PLK1, PNP, PRDM5, SLC30A5

Column: NIHMS1554664-supplement-Sup_DataSet_6.xlsx-GO_Astro_AD-Unnamed_255
Genes (13): ABCG8, ACOT6, C1QTNF2, CDK2AP2, DEGS2, HCN4, IFNL1, LEF1, MUC20, PFKL, RORC, SMAD4, SOD1

Column: NIHMS1554664-supplement-Sup_DataSet_6.xlsx-GO_Astro_AD-Unnamed_256
Genes (13): ADAM15, CACNA1A, CALM2, CTNNB1, ETV6, FES, KCNMB1, NAXD, PDE5A, PPIP5K1, SIRT3, TRPM2, UBE2N

Column: NIHMS1554664-supplement-Sup_DataSet_6.xlsx-GO_Astro_AD-Unnamed_257
Genes (13): ACSM4, AEBP2, APP, BMI1, ERN1, INPP5D, NIPSNAP2, PARP1, RNASE10, SCN1A, SOD1, TRPC3, TRPM2

Column: NIHMS1554664-supplement-Sup_DataSet_6.xlsx-GO_Astro_AD-Unnamed_258
Genes (13): AKT1, ASCL1, CAPN10, CLEC4G, CRH, DHFR, ITGA9, OSR1, PCSK9, PPP3CA, PTPN11, TRPM2, ZBTB49

Column: NIHMS1554664-supplement-Sup_DataSet_6.xlsx-GO_Astro_AD-Unnamed_259
Genes (13): ABAT, ALDH9A1, APP, CARM1, CNOT9, E2F6, F2, FOXN4, GLRA3, PDX1, PDXP, PTAFR, STOM

Column: NIHMS1554664-supplement-Sup_DataSet_6.xlsx-GO_Astro_AD-Unnamed_260
Genes (13): ADIPOQ, CACNA1B, EIF6, FAF1, FASN, FEM1B, GPR32, MPC2, NPFF, OSMR, RPL32, RXRG, SMARCC2

Column: NIHMS1554664-supplement-Sup_DataSet_6.xlsx-GO_Astro_AD-Unnamed_261
Genes (13): CNBP, GSTO1, ILDR2, KCNMB1, MAP2K1, NFS1, NPY2R, NR1I2, NR1I3, PRKAG1, RB1, SYPL2, TPM1

Column: NIHMS1554664-supplement-Sup_DataSet_6.xlsx-GO_Astro_AD-Unnamed_262
Genes (13): ATF5, ATP1B1, CSF1R, ENSA, EPHA5, ESR2, FTO, GNA12, INS, P2RY1, PAK1, RORC, SOCS1

Column: NIHMS1554664-supplement-Sup_DataSet_6.xlsx-GO_Astro_AD-Unnamed_263
Genes (13): ARNT, BUB1, CCNA2, DRD2, EGFR, ELOVL6, GAS6, HTD2, JDP2, NF2, NOL3, PKLR, TMCO1

Column: NIHMS1554664-supplement-Sup_DataSet_6.xlsx-GO_Astro_AD-Unnamed_264
Genes (13): CHRNB3, DAZAP2, HCN3, LILRB4, MYOCD, REN, SDR16C5, SLC5A8, SRD5A1, TCF12, TMC2, USP47, XCL1

Column: NIHMS1554664-supplement-Sup_DataSet_6.xlsx-GO_Astro_AD-Unnamed_265
Genes (13): CASQ1, CDK1, CHRNA6, EIF4A3, NCOA2, P2RY6, PARP1, SCN2B, SEMA4D, SKP2, THTPA, TIPE3, TMF1

Column: NIHMS1554664-supplement-Sup_DataSet_6.xlsx-GO_Astro_AD-Unnamed_266
Genes (12): ABL2, AGTR1, CD55, CRHBP, JPH2, PA2G4, PRKD1, PTEN, RALB, SMAD4, SNTG1, USP3

Column: NIHMS1554664-supplement-Sup_DataSet_6.xlsx-GO_Astro_AD-Unnamed_267
Genes (12): CACNA1B, CNOT9, DPAGT1, FXYD4, PLXNB2, S100A8, SH3GL1, STXBP5L, TNIP1, TRIAP1, ZFHX3, ZFP91

Column: NIHMS1554664-supplement-Sup_DataSet_6.xlsx-GO_Astro_AD-Unnamed_268
Genes (12): ADRA2A, AJAP1, ARF1, BCL2L1, CYP7B1, EGFR, ILDR1, LIN7C, MAPT, NLRC5, RPL32, SOD1

Column: NIHMS1554664-supplement-Sup_DataSet_6.xlsx-GO_Astro_AD-Unnamed_269
Genes (12): APP, BCL2, CACNA2D4, CALM2, DHCR7, ECE2, GFRAL, HTR3B, IRF8, NF1, STRA8, TMF1

Column: NIHMS1554664-supplement-Sup_DataSet_6.xlsx-GO_Astro_AD-Unnamed_270
Genes (12): ADH6, AKT1, CACNA1C, DGKQ, GPR17, GRIK4, MTDH, MYOCD, NR1I2, PELI1, RRM2, WNT7B

Column: NIHMS1554664-supplement-Sup_DataSet_6.xlsx-GO_Astro_AD-Unnamed_271
Genes (11): ATP1B1, COQ2, EPHA5, GATA6, KCNA6, MS4A2, NR6A1, PRKAR1B, PTEN, SPN, TRPM8

Column: NIHMS1554664-supplement-Sup_DataSet_6.xlsx-GO_Astro_AD-Unnamed_272
Genes (12): AGTR1, ANK3, ANKRD1, ARV1, CASQ1, CORIN, LRRK2, PRNP, S100A10, SCN2B, SNCA, TP53

Column: NIHMS1554664-supplement-Sup_DataSet_6.xlsx-GO_Astro_AD-Unnamed_273
Genes (11): AKAP6, FOXK2, MBP, MPP7, NME6, PAK1, PARP1, RELN, SRD5A1, SULT1B1, TRPC1

Column: NIHMS1554664-supplement-Sup_DataSet_6.xlsx-GO_Astro_AD-Unnamed_274
Genes (12): ALKAL2, CARD11, CRHBP, DRD3, HMGA2, ITGB1, MOS, NUDT4, REN, SKP2, SMAD4, SNCA

Column: NIHMS1554664-supplement-Sup_DataSet_6.xlsx-GO_Astro_AD-Unnamed_275
Genes (12): ABCG8, CAMK2D, DLG2, EDNRA, GABRB2, LEP, NFIC, NRARP, PDCD4, SLFN11, VIP, XRCC6

Column: NIHMS1554664-supplement-Sup_DataSet_6.xlsx-GO_Astro_AD-Unnamed_276
Genes (11): ALKAL1, ANK2, CACNA2D4, CALM2, EGFR, GK5, IL18, KCNJ1, MUS81, PRDM15, YTHDF2

Column: NIHMS1554664-supplement-Sup_DataSet_6.xlsx-GO_Astro_AD-Unnamed_277
Genes (12): APOF, CACNA1C, FOXO1, KCNE4, NR6A1, OVOL1, PDGFA, PNP, SLC30A5, STAR, TBX19, TMEM108

Column: NIHMS1554664-supplement-Sup_DataSet_6.xlsx-GO_Astro_AD-Unnamed_278
Genes (12): AGTR1, ANKRD1, CD3E, COPS8, CRH, GPR6, IP6K1, KCNA6, POU2F1, PTH, THRB, TNKS

Column: NIHMS1554664-supplement-Sup_DataSet_6.xlsx-GO_Astro_AD-Unnamed_279
Genes (12): EIF4E, EPS8, INSM1, KCNK13, MAP3K3, PAK1, RORC, SLC39A4, SPHK1, SYBU, TGM2, TRPC1

Column: NIHMS1554664-supplement-Sup_DataSet_6.xlsx-GO_Astro_AD-Unnamed_280
Genes (12): ACER2, ADAM8, AOPEP, CORIN, HMGA2, HOMER1, LCN2, NABP1, POU4F2, RFX5, SIPA1, TCL1B

Column: NIHMS1554664-supplement-Sup_DataSet_6.xlsx-GO_Astro_AD-Unnamed_281
Genes (12): AKR1C2, ARL2, CAMK2D, CAMK2G, CREB3L4, GBA1, GPD1L, IL18, KCNJ1, LAT, PLK3, SLC39A12

Column: NIHMS1554664-supplement-Sup_DataSet_6.xlsx-GO_Astro_AD-Unnamed_282
Genes (12): ANK2, CYP11B2, DAB2, EMP2, FOXO1, GATAD2B, GJA1, GLUD1, GRID2, GSTO1, MGA, PPP1CB

Column: NIHMS1554664-supplement-Sup_DataSet_6.xlsx-GO_Astro_AD-Unnamed_283
Genes (12): ADM, BCL2L11, CATSPER3, CLN8, CRHBP, GRIA4, ITGA1, KLRK1, MEIS1, TCF7L2, THRB, ZWILCH

Column: NIHMS1554664-supplement-Sup_DataSet_6.xlsx-GO_Astro_AD-Unnamed_284
Genes (12): ANGEL2, CYP17A1, DRD2, EIF4E, EMP2, GJA1, GLRA1, NR4A2, PLCB1, SSBP2, UBA52, UTRN

Column: NIHMS1554664-supplement-Sup_DataSet_6.xlsx-GO_Astro_AD-Unnamed_285
Genes (12): AKAP6, CATSPER3, DDIT3, ERCC6, GALR2, HSD17B12, JPH2, PID1, SCN3A, ST18, TENM3, TNFRSF21

Column: NIHMS1554664-supplement-Sup_DataSet_6.xlsx-GO_Astro_AD-Unnamed_286
Genes (12): ARHGDIG, DRD2, IRGM, ITPR1, MLIP, NFIB, PGP, POU4F2, PRKCA, SLC25A27, TOM1L2, UTRN

Column: NIHMS1554664-supplement-Sup_DataSet_6.xlsx-GO_Astro_AD-Unnamed_287
Genes (12): ALDH1A3, CACNA1C, DAB2, EGFR, GRM1, KCNJ16, LY96, LYN, NR6A1, SFN, SIDT2, TLR9

Column: NIHMS1554664-supplement-Sup_DataSet_6.xlsx-GO_Astro_AD-Unnamed_288
Genes (11): AKAP6, APOBR, BCL2L11, CDK19, CRLF3, DOCK5, MIF, MR1, NOTCH1, PID1, SLC22A9

Column: NIHMS1554664-supplement-Sup_DataSet_6.xlsx-GO_Astro_AD-Unnamed_289
Genes (11): ADRA2A, CACNA2D1, CRH, CRIPTO, DAB2, DGAT1, DRD3, FZD7, NACC2, NR4A2, PLAAT3

Column: NIHMS1554664-supplement-Sup_DataSet_6.xlsx-GO_Astro_AD-Unnamed_290
Genes (11): CDK5R1, EDNRA, IMPACT, INPP5J, ITPR1, LYN, NOTCH1, PPARGC1B, SCN3A, THY1, ZEB1

Column: NIHMS1554664-supplement-Sup_DataSet_6.xlsx-GO_Astro_AD-Unnamed_291
Genes (11): CACNA1B, CACNA1C, CD8A, GABPA, INS, JPH3, NODAL, SOX11, SP1, TCF7L2, TMEM178A

Column: NIHMS1554664-supplement-Sup_DataSet_6.xlsx-GO_Astro_AD-Unnamed_292
Genes (11): AKR1C2, CYP2R1, FBXO32, IFNW1, ITGB3, KCNJ16, NKX6-2, PARD3, PTH, SLC16A1, UBASH3B

Column: NIHMS1554664-supplement-Sup_DataSet_6.xlsx-GO_Astro_AD-Unnamed_293
Genes (11): AZIN1, CACNA2D1, CAMK2G, GH1, GJA1, HMGA2, LARP1, LRP8, RXRA, SLC25A4, SLC38A9

Column: NIHMS1554664-supplement-Sup_DataSet_6.xlsx-GO_Astro_AD-Unnamed_294
Genes (11): G6PC2, INSIG1, KCNMA1, MSGN1, MTG1, PPARGC1B, PRKCA, SLC30A6, STRADA, THAP5, WNT9B

Column: NIHMS1554664-supplement-Sup_DataSet_6.xlsx-GO_Astro_AD-Unnamed_295
Genes (10): CYP27C1, GRM1, GSTO1, KCNS2, MLF1, NODAL, PFKM, PGM5, POU4F2, STC1

Column: NIHMS1554664-supplement-Sup_DataSet_6.xlsx-GO_Astro_AD-Unnamed_296
Genes (10): ADM, BMP6, CACNA1D, FBXO32, FLI1, GJA1, PLCD1, SPON2, WDR6, WNT3A

Column: NIHMS1554664-supplement-Sup_DataSet_6.xlsx-GO_Astro_AD-Unnamed_297
Genes (10): AKR1C1, BMP6, CACNA2D3, GEN1, GRIA1, HHEX, LRP8, NR2F6, SLC25A27, TENM4

Column: NIHMS1554664-supplement-Sup_DataSet_6.xlsx-GO_Astro_AD-Unnamed_298
Genes (10): ADAMTS13, ADH1A, APPL1, CACNA2D1, CHST9, DMTN, ERN1, GNA14, PAK1, ZIC1

Column: NIHMS1554664-supplement-Sup_DataSet_6.xlsx-GO_Astro_AD-Unnamed_299
Genes (10): ASAH2, DRD2, GNAQ, HNRNPU, KCNJ6, PRKCA, SAFB, STC1, SUZ12, THY1

Column: NIHMS1554664-supplement-Sup_DataSet_6.xlsx-GO_Astro_AD-Unnamed_300
Genes (10): AKR1C3, AURKB, JPH3, KCNJ15, KCNMA1, NR2F6, NR4A2, PAQR6, PTPRN2, SCN2B

Column: NIHMS1554664-supplement-Sup_DataSet_6.xlsx-GO_Astro_AD-Unnamed_301
Genes (10): ADH7, ADRA2A, BRAF, CALR, CCR5, FEZF2, KCNS2, SAFB, SLC16A1, UBASH3B

Column: NIHMS1554664-supplement-Sup_DataSet_6.xlsx-GO_Astro_AD-Unnamed_302
Genes (10): ADAR, ATPSCKMT, CEBPG, FOXH1, GADD45GIP1, GK2, GRIA1, ITGAD, MCU, RNF207

Column: NIHMS1554664-supplement-Sup_DataSet_6.xlsx-GO_Astro_AD-Unnamed_303
Genes (10): C8A, CC2D1B, FOXO1, KCNB1, PAQR6, PRKAA2, PTPN11, SLC24A2, SULT1A1, TIAM1

Column: NIHMS1554664-supplement-Sup_DataSet_6.xlsx-GO_Astro_AD-Unnamed_304
Genes (10): ALOX15B, BRINP3, CACNA1D, CACNA1H, FOXH1, GABPA, ITPR1, MCU, PINK1, RAB11FIP1

Column: NIHMS1554664-supplement-Sup_DataSet_6.xlsx-GO_Astro_AD-Unnamed_305
Genes (10): ADH1B, CACNA1C, CXXC1, GFI1, GHRL, KCNE2, KCNJ6, KCNMA1, MEIOC, SELENON

Column: NIHMS1554664-supplement-Sup_DataSet_6.xlsx-GO_Astro_AD-Unnamed_306
Genes (10): ALPL, CLIC6, CXCL13, DHRS4, HRH1, IL24, KLF10, LDLRAP1, SCRIB, THRB

Column: NIHMS1554664-supplement-Sup_DataSet_6.xlsx-GO_Astro_AD-Unnamed_307
Genes (10): BATF, CACNA1D, CLDN1, GABRB1, GIP, KCNB1, NPM1, NPTN, SULT1A2, TWF1

Column: NIHMS1554664-supplement-Sup_DataSet_6.xlsx-GO_Astro_AD-Unnamed_308
Genes (9): ADH5, AKAP6, ATP1A1, GHRL, HK2, KCNB1, NCF1, PRKAG1, SSBP3

Column: NIHMS1554664-supplement-Sup_DataSet_6.xlsx-GO_Astro_AD-Unnamed_309
Genes (10): CALM3, CNOT10, ERG, FCER1G, GIP, PLCG2, PTPRO, SPPL3, TIPARP, ZC3H12A

Column: NIHMS1554664-supplement-Sup_DataSet_6.xlsx-GO_Astro_AD-Unnamed_310
Genes (10): ACE, AKR1B10, DRD3, ETS2, GAS6, HEYL, S100A1, SLC30A2, SYNJ1, ZC3H12A

Column: NIHMS1554664-supplement-Sup_DataSet_6.xlsx-GO_Astro_AD-Unnamed_311
Genes (10): CREB3L1, GPD1L, GPR132, HEYL, KALRN, KCNE2, SHANK1, SULT1C4, SV2A, UVSSA

Column: NIHMS1554664-supplement-Sup_DataSet_6.xlsx-GO_Astro_AD-Unnamed_312
Genes (10): ADH4, ELK4, FBXL7, GJA1, GJD2, H2AZ1, RDH13, STC1, TPCN2, UVSSA

Column: NIHMS1554664-supplement-Sup_DataSet_6.xlsx-GO_Astro_AD-Unnamed_313
Genes (10): AKR1C4, ATP13A2, CALM3, CHEK2, FGF19, H2AZ1, PAXBP1, PCSK7, PGRMC2, UTRN

Column: NIHMS1554664-supplement-Sup_DataSet_6.xlsx-GO_Astro_AD-Unnamed_314
Genes (10): ATP6V0D1, CALM1, CIART, GRM1, IL15, ITGB2, KNTC1, PGRMC2, SAFB, SELENON

Column: NIHMS1554664-supplement-Sup_DataSet_6.xlsx-GO_Astro_AD-Unnamed_315
Genes (10): BMP6, CALM3, CD3G, IL15, ITGA2, LRRC38, RPS27L, RUNX1, SLC5A3, UBE2Q1
